Paper: PMC7190750
Source: Rummagene, which extracts columns of genes from supplementary tables. Genes are given as human symbols even where the study used another organism, and not in the table's order.

Column: main.nxml--Gene_Name
Caption: displayed the largest expansion of these cells. We found that 46 genes were increased **2**  Top 7 Genes Upregulated in RR MDSC-like Cells over ENL MDSCsPRICKLE1AIM2GBP4FCGR2CSRBD1APOL3KIAA0922
Genes (7): AIM2 APOL3 FCGR2C GBP4 PRICKLE1 SRBD1 TMEM131L

Column: mmc2.xlsx-Sheet1-Supplemental_Table_1_List_of_ER_stress_related_genes_used_for_enrichment_analysis_GO_Response_to_Endoplasmic_Stress_477_genes
Caption: MDSC-like cells. Enrichment analysis was performed by investigating the overlap in ER stress-related genes (**Table S1**)  Table 1. List of ER Stress Related Genes Used for Enrichment Analysis – GO: Response to Endoplasmic Stress (477 Genes)
Genes (234): ABCF1 ABL1 ACHE ACVRL1 ADM ADORA1 ADORA2A ADORA3 AFAP1L2 AGER AHR AHSA1 AHSG AIF1 AIFM1 AKR1B1 AKT1 ALAS2 ALB ALOX15 ALOX5AP AMFR ANG ANGPTL7 ANXA1 AOAH AOC3 AOX1 APC APCS APEX1 APOA4 APOA5 APOL3 APTX AQP9 ARNT2 ASF1A ASNS ATF4 ATF6 ATM ATOX1 ATR ATRX ATXN3 BABAM2 BCL3 BCL6 BLM BLNK BNIP3 BRCA1 BRCA2 BRCC3 BRSK1 BTG2 C2 C3AR1 C4BPB C5 CARTPT CCL11 CCL13 CCL20 CCL21 CCL22 CCL23 CCL24 CCL26 CCL4 CCN2 CCNA2 CCNO CCR1 CCR3 CCR4 CCR7 CD24 CD36 CD40 CD40LG CD59 CDIP1 CDKN2D CDO1 CEBPB CEBPG CGREF1 CGRRF1 CHEK1 CHEK2 CHRNA4 CHRNB2 CHST2 CIDEA CIDEB CIRBP CLDN3 CREBBP CRNN CRP CSNK1D CSNK1E CX3CL1 CX3CR1 CXCL1 CXCL10 CXCL11 CXCL6 CXCL8 CXCL9 CXCR4 CYBB CYGB CYP4F11 DCBLD2 DDB1 DDB2 DDIT3 DERL1 DERL2 DERL3 DHCR24 DNAJA1 DNAJB1 DNAJB2 DNAJB4 DNAJB5 DNAJC4 DUSP1 DUSP10 DYRK2 EEF1E1 EGLN1 EGLN2 EIF2AK1 EIF2AK3 EIF2B1 EIF2B2 EIF2B3 EIF2B4 EIF2B5 ELF3 ENTPD1 EP300 EPAS1 ERCC1 ERCC2 ERCC3 ERCC4 ERCC5 ERCC6 ERCC8 EREG ERN1 ERRFI1 EXO1 F10 F11R F12 F13A1 F13B F2 F2R F2RL2 F2RL3 F5 F7 F8 F9 FANCA FANCC FEN1 FGF7 FOS FOXN3 FPR2 GADD45A GADD45B GADD45G GAP43 GCLC GCLM GGCX GHRL GHSR GLRX2 GML GMPR GNA12 GNAQ GP1BA GP9 GPR68 GPX3 GRM7 GSK3B GSS GTF2H1 GTF2H4 HDAC4 HDAC5 HDAC7 HDAC9 HERPUD2 HIF1A HMGB1 HMGB2 HNF4A HOXB13 HRH1 HSP90B1 HSPA1L HSPA2 HSPA4L HSPB1 HSPB3 HSPB7 HSPE1 HSPH1 HTRA2 HUS1 IFNA2 IGHMBP2 IL10RB IL13 IL17C IL18RAP IL1A IL1RAP IL20 IL5 YBX3

Column: mmc2.xlsx-Sheet1-Unnamed_1
Genes (235): CIAO3 IL9 IRAK2 ITGA2 ITGB3 KAT5 KLK8 KLRG1 KNG1 L3MBTL4 LBP LIG1 LIG3 LIG4 LMAN1 LTB4R LY75 LYVE1 LYZ MAP2K6 MAP2K7 MAP3K20 MAP3K4 MAP4K1 MAP4K2 MAP4K3 MAP4K4 MAP4K5 MAPK11 MAPK12 MAPK13 MAPK14 MAPK8 MAPK9 MAPKAPK3 MBIP MBL2 MCM7 MDK MEFV MGLL MIA3 MICB MINK1 MLH1 MMRN1 MMS19 MNAT1 MPG MPO MRE11 MSH2 MSH3 MSH6 MSRA MT3 MUTYH MYO6 NAE1 NBN NDUFA12 NDUFA6 NDUFB4 NDUFS2 NDUFS8 NEK11 NF1 NFATC3 NFATC4 NFE2L1 NFKB1 NFRKB NFX1 NHEJ1 NLRP3 NMI NOD1 NOX4 NPM1 NTHL1 NUDT1 OGG1 ORM1 OXSR1 PABPC4 PARP1 PARP3 PARP4 PCBP4 PCSK9 PDIA2 PDIA5 PDLIM1 PF4 PINK1 PLA2G2D PLA2G2E PLA2G7 PLAT PLG PLOD1 PLOD2 PML PNKP POLA1 POLD1 POLE POLE2 POLG POLH POLI POLL POLQ PPP1R15A PRDX2 PRDX5 PRDX6 PRKCG PRNP PROC PROS1 PTAFR PTK2B PTX3 RAC1 RAD1 RAD17 RAD21 RAD23A RAD23B RAD50 RAD51 RAD51C RAD52 RAD54B RAD54L RAD9A RBBP8 RECQL RECQL4 RECQL5 RELA REV1 RFC3 RINT1 RIPK2 RNF7 RPA1 RPAIN RPS6KA5 RTN4RL1 RTN4RL2 RUVBL2 S100A12 S100A7 S100A8 S100A9 S1PR3 SCAP SCARA3 SCG2 SELE SELENOS SERP1 SERPINF1 SERPINH1 SESN1 SETX SFN SGK1 SGK2 SGK3 SIGIRR SMAD3 SMAD4 SMAD7 SMC1A SMUG1 SNN SOD1 SOD2 SPDYA SPRR3 SQSTM1 SREBF1 SRXN1 STIP1 STK25 SUMO1 TACR1 TAOK2 TDG TFPI TGFB1 THAP12 THBD TMPRSS6 TNFAIP6 TNFRSF1A TNIK TNP1 TOPORS TOR1A TOR1B TP53 TP53I11 TP73 TPST1 TREX2 TRIAP1 TRPV4 TXNRD2 UBE2A UBE2B UBE2N UBE2V2 UBR5 UNG UPF1 UVRAG VAPB VCP VEGFA VPS45 VWF WAS WRNIP1 XAB2 XCR1 XPC XRCC2 XRCC3 XRCC4 XRCC6 ZNF443
